Paper: PMC11371601
Gene lists read by software from the paper's tables and supplementary files (Rummagene). Names were converted to human gene symbols, whatever the organism studied; row order is not kept.

Column: fimmu-15-1439033.nxml-Table_2-Gene_name
Genes (5): RB1, KIT, MDM4, TP53, EGFR
